Gene lists read by software from the paper's tables and supplementary files (Rummagene). Names were converted to human gene symbols, whatever the organism studied; row order is not kept.

Genes (1251): AAMP ABRACL ACTB ACTG1 ACTL6A ACTN1 ACTR1A ADH5 ADI1 ADIPOR1 ADIRF ADRM1 AGGF1 AGPAT2 AGR2 AGRN AGTRAP AHNAK AIM2 AJUBA AKR1C3 ALDH3A1 ALDOA ALKBH5 ALKBH7 AMIGO2 ANAPC11 ANAPC13 ANGPTL4 ANTKMT ANXA1 ANXA2 ANXA5 ANXA7 AP1M2 AP1S1 AP2M1 AP2S1 APEX1 APH1A APLP2 APOD APOL6 APRT AQP1 ARCN1 AREG ARF1 ARF4 ARF5 ARF6 ARHGDIA ARHGDIB ARL4D ARL6IP4 ARL6IP5 ARLN ARMCX6 ARPC1B ARPC2 ARPC3 ARPC4 ARPC5 ARPC5L ARRDC1 ASAH1 ASS1 ATF4 ATOX1 ATP1B1 ATP5F1A ATP5F1B ATP5F1C ATP5F1D ATP5F1E ATP5IF1 ATP5MC1 ATP5MC2 ATP5MC3 ATP5ME ATP5MF ATP5MG ATP5MJ ATP5MK ATP5PB ATP5PD ATP5PF ATP6AP1 ATP6AP2 ATP6V0B ATP6V0C ATP6V0D1 ATP6V0E1 ATP6V1D ATP6V1E1 ATP6V1F ATP6V1G1 ATP7A ATRAID AURKAIP1 B2M BAD BAG1 BAG5 BANF1 BAX BBLN BCAP31 BCCIP BCL10 BEX3 BIK BLOC1S1 BLVRA BLVRB BRK1 BSG BST2 BTF3 BUB3 BUD31 BZW1 C12orf57 C14orf119 C19orf33 C19orf53 C1QBP C1S C1orf122 CALD1 CALM1 CALM2 CALM3 CALR CAMK2N1 CAP1 CAPG CAPN2 CAPNS1 CARS1 CAV1 CAV2 CAVIN1 CBR1 CBX3 CCDC124 CCDC47 CCDC85B CCN1 CCND1 CCNG2 CCNI CCT2 CCT3 CCT6A CCT7 CD151 CD24 CD59 CD63 CD74 CD9 CD99 CDC26 CDC42 CDH1 CDH3 CDK2AP2 CDK4 CDKN1A CDKN2A CDKN2B CDV3 CEACAM6 CENPX CEP20 CFAP68 CFL1 CHCHD10 CHCHD2 CHCHD5 CHKB CHLSN CHMP1B CHMP2A CHMP3 CHMP4B CHPF CIAO2B CIB1 CKB CKS1B CLCA2 CLDN4 CLDN7 CLIC1 CLIC3 CLTA CLTB CMC2 CMPK1 CMTM3 CNBP CNIH1 CNIH4 CNN2 CNPY3 COA3 COA4 COL17A1 COL1A1 COMMD4 COMMD6 COMT COMTD1 COPE COPS7A COPS9 COPZ1 CORO1B COTL1 COX14 COX17 COX4I1 COX5A COX5B COX6A1 COX6B1 COX6C COX7A2 COX7A2L COX7B COX7C COX8A COXFA4 CPTP CRABP2 CRIP2 CRTAP CSDE1 CSRP1 CST3 CSTA CSTB CTSA CTSB CTSD CTSE CTSS CUTA CWC15 CXCL11 CXCL14 CXCL16 CYB5R1 CYB5R3 CYBA CYC1 CYCS DAD1 DAZAP2 DBI DCTN2 DCTN3 DDA1 DDIT3 DDIT4 DDOST DDRGK1 DDT DDX18 DDX21 DDX24 DDX39A DGCR6L DHPS DHRS7 DMAC1 DNAJA2 DNAJC19 DNAJC2 DNPEP DNPH1 DNTTIP1 DPM3 DPY30 DRAP1 DSC2 DSG2 DSP DSTN DUSP23 DUSP6 DUT DYNLL1 DYNLL2 DYNLT1 EBPL ECHS1 EDF1 EDN1 EEF1A1 EEF1B2 EEF1D EEF2 EFHD2 EHD1 EHD2 EI24 EID1 EIF1 EIF1B EIF2S3 EIF3D EIF3F EIF3G EIF3I EIF3K EIF4A1 EIF4B EIF4G1 EIF4G2 EIF5 EIF5A EIF6 ELOB ELOC ELOVL1 EMC4 EMC6 EMC7 EMD EMP3 ENC1 ENDOD1 ENO1 EPCAM ERGIC3 ERH ERLEC1 ERP29 ESD ETFB ETHE1 EZR F3 FABP5 FAM110A FAM174C FAU FBL FBLIM1 FBXW5 FGFBP1 FGFRL1 FIBP FIS1 FKBP1A FKBP2 FKBP8 FLNA FOLR1 FSCN1 FSTL3 FTH1 FTL FUCA2 FUNDC2 FURIN FXYD3 FXYD5 GABARAP GABARAPL2 GADD45GIP1 GAPDH GBP1 GBP4 GCLM GEMIN7 GFUS GGCT GHITM GID8 GIPC1 GJA1 GJB5 GM2A GNA15 GNAI2 GNAS GNB2 GNG5 GNPNAT1 GOLT1B GPC1 GPR87 GPX2 GPX3 GPX4 GRHPR GRINA GRN GSN GSTK1 GSTO1 GSTP1 GSTZ1 GTF2A2 GTF2F1 GTF2H5 GTF3C6 GUK1 H1-0 H1-4 H2AJ H2AZ1 H2AZ2 H3-3A H3-3B H4C3 HADH HADHA HCFC1R1 HEBP2 HEXIM1 HIGD2A HINT1 HINT2 HLA-A HLA-B HLA-C HLA-DMA HLA-DPA1 HLA-DPB1 HLA-DQB1 HLA-DRA HLA-DRB1 HLA-DRB5 HLA-E HLA-F HMGA1 HMGB1 HMGN1 HMGN2 HMOX2 HNRNPA0 HNRNPA1 HNRNPAB HNRNPF HNRNPK HSBP1 HSD17B10 HSD17B8 HSP90AB1 HSP90B1 HSPA5 HSPA8 HSPB1 HSPE1 HYAL2 IAH1 ID1 IDH1 IDS IER3 IER5L IFI27 IFI27L2 IFI44 IFI6 IFITM1 IFITM2 IFITM3 IGFBP6 IGFBP7 IK IL32 ILF2 IMP3 IMPDH1 IMPDH2 IRF1 ISCU ISG15 ISG20 ITGB1 ITM2B JMJD8 JOSD2 JPT1 JTB JUN JUNB JUND JUP KATNA1 KCTD11 KDELR1 KGD4 KLF6 KRT10 KRT17 KRT18 KRT19 KRT5 KRT6A KRT7 KRT8 KRTCAP2 KXD1 LAD1 LAGE3 LAMB3 LAMC2 LAMP1 LAMP2 LAMTOR1 LAMTOR2 LAMTOR4 LAMTOR5 LAP3 LAPTM4A LBH LDHA LDHB LEPROT LGALS1 LGALS3 LGALS3BP LGALS7 LGMN LMAN2 LMNA LRP10 LRPAP1 LRRC59 LSM1 LSM2 LSM3 LSM4 LSM5 LSM6 LSM7 LSM8 LSR LTBR LUM LY6E LYPLA2 MAF1 MAGOH MANF MAP1LC3A MAP1LC3B MAP7D1 MARCKS MARCKSL1 MCL1 MCUB MDFI MDH1 MDH2 MDK MEA1 MEAF6 METTL26 MFGE8 MGAT4B MGST3 MICOS13 MIEN1 MIF MIMS2 MISP MKNK2 MLEC MLF2 MMADHC MMGT1 MMP14 MMP2 MMP28 MMP7 MMUT MORN2 MOSPD3 MPG MPLKIP MPST MPV17 MRFAP1 MRPL14 MRPL17 MRPL20 MRPL21 MRPL24 MRPL27 MRPL32 MRPL33 MRPL36 MRPL37 MRPL40 MRPL41 MRPL43 MRPL51 MRPL52 MRPL54 MRPL55 MRPL57 MRPS12 MRPS15 MRPS18C MRPS21 MRPS33 MRPS34 MRPS7 MRTO4 MT-ND4L MT1E MT1F MT1X MT2A MTLN MTPN MUC1 MVP MXRA8 MYADM MYC MYD88 MYDGF MYH9 MYL12A MYL12B MYL6 MYL9 MZT2A NAA38 NACA NAGK NAXE NCBP2AS2 NCOA4 NDUFA1 NDUFA12 NDUFA2 NDUFA3 NDUFA6 NDUFA8 NDUFAB1 NDUFAF3 NDUFAF8 NDUFB1 NDUFB10 NDUFB11 NDUFB2 NDUFB3 NDUFB4 NDUFB5 NDUFB6 NDUFB7 NDUFB9 NDUFC1 NDUFS2 NDUFS3 NDUFS5 NDUFS6 NDUFS7 NDUFS8 NEDD8 NENF NET1 NGRN NHP2 NICOL1 NINJ1 NME2 NOP10 NOP16 NOP53 NPC2 NPM1 NQO1 NRBP1 NSA2 NT5C NT5DC2 NUBP2 NUCB1 NUCLEOLIN NUPR1 NUTF2 NXT1 OAZ1 OCEL1 OCIAD2 ORMDL2 OS9 OST4 OSTC OTUB1 P4HB PA2G4 PABPC1 PAFAH1B3 PARK7 PARP14 PCBD1 PCBP1 PCBP2 PCNA PDAP1 PDCD5 PDCL3 PDIA3 PDIA4 PDIA6 PDLIM1 PDLIM4 PDLIM7 PDZK1IP1 PEBP1 PEG10 PERP PET100 PEX19 PFDN2 PFDN4 PFDN5 PFN1 PFN2 PGAM1 PGD PGLS PGRMC1 PHB1 PHB2 PHF5A PHKG2 PHLDA1 PHLDA2 PHLDA3 PHPT1 PINK1 PKM PKP3 PLAAT3 PLAAT4 PLAU PLAUR PLD3 PLEC PLEKHJ1 PLIN3 PLOD1 PLP2 PLPP5 PLS3 PMAIP1 PNPLA2 PNRC1 POLD4 POLE4 POLR1D POLR2E POLR2F POLR2G POLR2H POLR2I POLR2L POMP POP4 PPA1 PPCS PPDPF PPIA PPIB PPIC PPIE PPM1G PPP1CA PPP1R11 PPP1R14B PPP1R18 PPP2CA PPP2R1A PPP4C PRDX1 PRDX2 PRDX3 PRDX4 PRDX5 PRDX6 PRELID1 PRKCSH PRNP PRR13 PRXL2C PSAP PSMA4 PSMA7 PSMB1 PSMB10 PSMB2 PSMB3 PSMB4 PSMB5 PSMB6 PSMB8 PSMB9 PSMC3 PSMC4 PSMC5 PSMD2 PSMD4 PSMD8 PSME1 PSME2 PSPH PTGS2 PTMA PTMS PTRHD1 PTTG1IP PUF60 PYCARD PYURF QSOX1 RAB11B RAB13 RAB32 RAB34 RAB5IF RABAC1 RABIF RAC1 RACK1 RAN RANBP1 RBCK1 RBFA RBIS RBM3 RBM8A RBX1 RCN1 RCN2 RECQL REEP4 REEP5 REST RETREG2 REX1BD REXO2 RHOA RHOB RHOC RHOD RNASE1 RNF126 RNF167 RNF181 RNF187 RNF7 RNH1 ROMO1 RP9 RPL10 RPL10A RPL11 RPL12 RPL13 RPL13A RPL14 RPL15 RPL17 RPL18 RPL18A RPL19 RPL21 RPL22 RPL22L1 RPL23 RPL23A RPL24 RPL26 RPL27 RPL27A RPL28 RPL29 RPL3 RPL30 RPL31 RPL32 RPL34 RPL35 RPL35A RPL36 RPL36A RPL36AL RPL37 RPL37A RPL38 RPL39 RPL4 RPL41 RPL5 RPL6 RPL7 RPL7A RPL8 RPL9 RPLP0 RPLP1 RPLP2 RPN1 RPS10 RPS11 RPS12 RPS13 RPS14 RPS15 RPS15A RPS16 RPS17 RPS18 RPS19 RPS19BP1 RPS2 RPS20 RPS21 RPS23 RPS24 RPS25 RPS26 RPS27 RPS27A RPS27L RPS28 RPS29 RPS3 RPS3A RPS4X RPS4Y1 RPS5 RPS6 RPS7 RPS8 RPS9 RPSA RRAD RRAGA RRAS RSL1D1 RSL24D1 RTL8A RTL8C RTRAF S100A10 S100A11 S100A13 S100A14 S100A16 S100A2 S100A4 S100A6 SAMD9 SAP18 SAT1 SBDS SCAMP3 SCAND1 SCP2 SDC1 SDC4 SDF2L1 SDF4 SEC11A SEC61B SEC61G SEC62 SELENOH SELENOK SELENOM SELENOP SELENOS SELENOW SEM1 SERF2 SERINC2 SERINC3 SERP1 SERPINA1 SERPINB1 SERPINB5 SERPING1 SERPINH1 SERTAD1 SET SF3B2 SF3B5 SF3B6 SFN SFT2D1 SFTA2 SH3BGRL3 SHMT2 SIVA1 SKP1 SLC16A3 SLC25A1 SLC25A11 SLC25A3 SLC25A5 SLC25A6 SLC2A1 SLC35B2 SLC39A1 SLC3A2 SLC52A2 SLC6A14 SLC75A1 SMARCD2 SMDT1 SMIM15 SMIM26 SMS SNCG SNRPA SNRPB SNRPB2 SNRPC SNRPD1 SNRPD2 SNRPD3 SNRPE SNRPF SNRPG SNU13 SOD1 SOWAHC SOX4 SPCS1 SPCS2 SPCS3 SPINT1 SPINT2 SPTSSA SQOR SRA1 SRI SRP14 SRP9 SRSF1 SRSF3 SRSF9 SSB SSNA1 SSR2 SSR3 SSR4 SSU72 STAT1 STK17A STMN1 STMP1 STOML2 STRAP STUB1 STXBP2 SUB1 SUMO1 SUMO2 SUPT4H1 SURF1 SVBP SYF2 SYNCRIP SYNGR2 SYPL1 SYT8 SZRD1 TACSTD2 TAF10 TAF9 TAGLN TAGLN2 TALDO1 TAP1 TAX1BP3 TBCB TCEA1 TCEAL4 TCEAL8 TECR TGFBI THBS1 TIMM13 TIMM17A TIMM17B TIMM8B TIMP1 TINF2 TKT TLE5 TM4SF1 TMA7 TMBIM6 TMCO1 TMED1 TMED2 TMED3 TMED5 TMED9 TMEM106B TMEM134 TMEM141 TMEM147 TMEM14A TMEM14B TMEM14C TMEM160 TMEM167A TMEM18 TMEM183A TMEM205 TMEM208 TMEM219 TMEM230 TMEM256 TMEM258 TMEM40 TMEM50A TMEM59 TMEM9 TMEM98 TMSB10 TMSB4X TNC TNFRSF12A TNFRSF1A TNFRSF21 TNIP1 TOMM20 TOMM22 TOMM5 TOMM7 TPI1 TPM2 TPM3 TPM4 TPP1 TPT1 TRAM1 TRAPPC1 TRAPPC2L TRAPPC6A TRIM28 TRIM8 TRIR TRMT10C TRMT112 TSEN34 TSPAN1 TSPAN3 TSPAN4 TSPAN6 TSPO TSPYL1 TSSC4 TST TSTD1 TUBA1A TUBA1B TUBA1C TUBA4A TUBB TUBB4B TUFM TUSC2 TWF1 TXN TXN2 TXNDC17 TYMP UBA52 UBB UBC UBE2L3 UBE2L6 UBE2N UBE2V2 UBL5 UBLCP1 UBXN1 UBXN4 UCP2 UFC1 UGT1A6 UPP1 UQCC4 UQCR10 UQCR11 UQCRB UQCRC1 UQCRH UQCRQ URM1 UXT VAMP2 VAMP3 VAMP5 VAMP8 VARS1 VCL VDAC1 VDAC2 VIM VMA21 VMA22 VPS28 VSTM2L VTI1B VWA1 WARS1 WDR1 WDR83OS WFDC2 XRCC6 YBX1 YIF1B YIPF3 YWHAB YWHAG YWHAH YWHAQ YWHAZ ZCCHC17 ZCRB1 ZDHHC12 ZDHHC5 ZMAT2 ZNF358 ZNF428 ZNF593 ZNF664 ZNF706 ZNHIT1 ZNHIT3 ZNRD2 ZYX
Column: media-5.csv--Unnamed_0

Genes (560): ABCC1 ABCC10 ABCC3 ABLIM1 ACAA2 ACAD9 ACTBL2 ACTL7B ACY1 ADAM2 ADAM20 ADAMTS17 ADD2 ADGRF1 ADGRG3 AGRN AHCY AHCYL2 AIFM2 AK2 ALPL AMOTL2 ANKRD66 ANP32B APOL4 APRT AQP3 AREG ARHGAP8 ARPC1B ASF1A ASPH ATP1B1 ATP5MK BAX BCL2L1 BOLA2B BTG4 C10orf105 C1QL1 C1QTNF4 C1orf116 C3 CA4 CACNA1E CAMK2N1 CAPG CAPN1 CAPN8 CASC3 CBR1 CCDC124 CCDC137 CCDC22 CCDC63 CCKBR CCND1 CCT3 CCT4 CDC50A CDCA4 CDCA8 CDCP1 CDH1 CDH3 CDKL5 CDKN2A CEACAM1 CEACAM5 CEBPD CELF5 CFB CFD CGA CGN CHD2 CHID1 CHPF CHRM1 CKS1B CLC CLDN1 CLDN11 CLDN7 CLPTM1L CLUH CNDP2 CNIH4 COBLL1 COL19A1 COL3A1 COL4A1 COL4A6 COL6A1 COL6A3 COMMD4 COPS4 COX5A COX6B1 COX7B COX8A CPE CPPED1 CPS1 CPXM2 CREB3L1 CRYGB CSN2 CSNK2A2 CSPG4 CST4 CSTB CTNND2 CTSC CTSH CTTN CUX1 CYB5A CYB5D1 CYC1 CYP2A6 DBI DCXR DDAH1 DDT DDX4 DDX60 DENND4C DKK1 DLG2 DMBT1 DNAJA1 DNAJC15 DNPEP DNPH1 DOCK5 DR1 DSC3 DSG2 DUS1L DUSP7 DVL1 DYRK1A E2F3 EBP ECHS1 EDDM3A EIF2A EIF2B1 EIF2S3 EIF4A1 EIF4B EIF4EBP1 ELAVL3 ELOVL1 EMP3 EN1 EN2 ENO1 ENPP3 EP300 EPCAM EPSTI1 ERCC5 EREG ERGIC1 ERN1 ERRFI1 ESRP2 ETFA EVPLL F3 FABP5 FADS2 FAIM2 FAM162A FAM50A FASN FASTKD4 FAT2 FBL FBLN7 FBN1 FBXO6 FCHO2 FGFRL1 FLII FOXC1 FOXF1 FRZB FXYD1 FYB1 FZD2 GALE GALNT2 GALNT3 GARIN1B GDE1 GDF1 GDF15 GDI1 GDI2 GFRA2 GFRA3 GHSR GIT1 GLI4 GLS GOLGA3 GOLGA8B GPC4 GPER1 GPR32 GPR39 GPR85 GRIA1 GRID2 GSTP1 GTF3C2 GUCY2F GYPC H1-5 H2AC11 H2AC14 H2AC17 H2AC6 H2BC9 H3C15 H4C15 HACD3 HAO1 HAPLN3 HAS1 HBZ HCRT HCRTR1 HCRTR2 HDAC2 HES4 HILPDA HLA-DQB1 HLA-F HMGA1 HMHB1 HSBP1 ID1 IDH1 IFI27 IFI44L IFI6 IFIT1 IFIT2 IFIT3 IFIT5 IFITM1 IFRD1 IGHMBP2 IL12B ILF2 INPPL1 IRAK1 IREB2 IRF7 ISG15 ITGA3 ITGB4 ITPR3 JPH4 KCND1 KDELR1 KDM2A KIAA1143 KIFBP KIR2DS1 KIRREL1 KLF5 KRT16 KRT18 KRT19 KRT6A KRT7 KRT73 KRT8 KRTCAP2 LACTB2 LALBA LAMP3 LBHD1 LDHB LGALS3BP LGMN LIPH LKAAEAR1 LLGL2 LMAN2 LMO3 LMO7 LPCAT1 LRGUK LRMDA LRP11 LRRK2 LRTM1 LSM4 LSR LTA4H LTB4R2 LTBR LY6E LZTR1 MAGEC1 MALL MAPK13 MAPKAPK3 MAZ MDGA1 MDH2 MED17 MEIOSIN METTL16 MEX3D MGRN1 MGST1 MIA MICAL2 MID1IP1 MISP MLNR MLPH MLX MLYCD MMP28 MNMIP1 MOCS2 MPST MRPL12 MRPS21 MUC1 MX1 MYOF NABP1 NAPSA NAT14 NCAN NDST1 NDUFB2 NDUFC1 NDUFS5 NELL2 NEUROG3 NICN1 NKX2-1 NME7 NMT1 NPC2 NPIPB6 NPM1 NRIP3 NSUN5 NT5C NT5C3A OAS1 OAS3 OASL OBP2A OCIAD2 OLFM4 OLFML3 OR4X2 OR51Q1 OR51S1 OR5P2 OR8D2 OTOA PALMD PARD6B PARM1 PARP12 PARP14 PAXBP1 PCGF2 PDE1A PDXK PDZK1IP1 PFKFB2 PFKP PFN1 PGAM2 PGGT1B PHLDA2 PIK3R6 PITHD1 PKM PKP3 PLD3 PLD6 PLEKHN1 PLK1 PLXNB3 PMAIP1 PML PMVK POLD4 POLR2K POU5F1 PPA1 PPARG PPIA PPIB PRDX2 PRELID1 PRLHR PRPF39 PRSS21 PSG6 PSMA2 PSMA3 PSMA4 PSMB2 PSMB8 PSMB9 PSME2 PTK6 PURA PYGB RAB25 RAB27B RABL6 RAMP3 RAN RASEF RBCK1 RDH16 REDIC1 REEP5 REG4 REV1 RGL3 RGPD5 RHOBTB2 RLBP1 RNF115 RNF213 RNPC3 RNPEPL1 ROBO2 RPA4 RPS19 RPS2 RPS27L RPS5 RPS6KB2 RUVBL2 S100A14 SACK1H SCD SCFD1 SCNN1A SCRN3 SDHB SEC61G SEMA3C SEMA6C SERINC2 SERINC3 SERPINE1 SF3B5 SFN SFTA2 SFTPB SFXN5 SGPP2 SIM2 SKA2 SLC22A31 SLC25A39 SLC31A1 SLC34A2 SLC6A14 SLC8A1 SMIM28 SMR3B SMU1 SNCG SNU13 SNX14 SOX2 SOX4 SPANXA1 SPATA20 SPATA2L SPINT1 SPINT2 SQSTM1 SSBP1 SSNA1 ST14 ST3GAL5 STAT1 STAT2 STMN1 STOML2 STX10 SYNGR2 TADA2A TALDO1 TAP1 TAPBP TAPT1 TECR TGFBR1 THOP1 TIPARP TKT TLE3 TM7SF3 TMED10 TMED2 TMED3 TMEM125 TMEM14A TMEM164 TMEM178B TMEM184C TMEM41B TMEM45B TMPO TMX3 TNFRSF12A TNFRSF21 TNRC18 TP53I3 TRAM1 TRAM2 TRAPPC1 TRIM22 TRIM28 TRIO TRPA1 TSHZ2 TTYH1 TXNDC17 UBE2L3 ULK2 VDR VPS41 VSTM2L WDR17 WDR81 WDR89 WFDC2 WNT7B XPO1 YWHAQ ZCCHC13 ZDHHC12 ZNF143 ZNF548 ZNF654 ZNF793
Column: media-7.xlsx-WTA_PanCK_Alveolar_up-Unnamed_0

Genes (475): A2M ACE ACKR1 ACTA2 ACTG2 ACVRL1 ADA2 ADAM19 ADAMTS1 ADAMTS2 ADAMTS4 ADARB1 ADGRL2 ADGRL4 ADIRF ADM AEBP1 AFAP1L1 AGBL1 AHNAK AKAP12 AKT3 ALDH1A1 ALKAL2 ALOX15 AMOTL1 ANKRD20A1 ANKRD30A ANKUB1 ANO1 AOC3 APP AQP1 AQP4 ARGLU1 ARHGAP29 ARHGAP31 ARHGAP4 ARHGEF10 ARHGEF12 ARHGEF6 ARID5A ATP2A3 BAALC BCL2A1 BCL6B BGN BMPER BMPR2 BTG2 BTNL9 C1QTNF5 C1orf115 C1orf198 C2CD4B C7orf57 CALCRL CALD1 CALM1 CAPS CARHSP1 CASKIN2 CCDC17 CCDC74A CCL11 CCL14 CCN5 CD14 CD53 CD59 CD69 CD83 CD93 CDC42EP2 CDH5 CDHR3 CDK17 CEACAM19 CEMIP2 CES1 CFAP251 CFAP43 CFAP45 CFAP54 CFAP70 CHIC2 CHRDL1 CHST1 CIMIP1 CLDN18 CLDN5 CLEC14A CLEC1A CLEC3B CLIC4 CMTM3 COL5A3 COL6A2 COX7A1 CPA3 CRIM1 CRISPLD2 CSF3 CSGALNACT2 CST7 CX3CL1 CYBRD1 CYP3A5 CYTIP DCHS1 DCN DEFA1B DEPP1 DKK3 DLL4 DNAH1 DNAH12 DNAH9 DNAJA4 DNAJB13 DOCK9 DTHD1 DYNC2H1 DYSF ECE1 ECSCR EDIL3 EDNRB EFHC1 EHBP1L1 ELN EMCN EMP1 EMP2 ENG EPAS1 EPB41L2 EPB41L4A ESAM ESM1 ETS1 F11R FAM107A FBLN1 FBLN5 FCN1 FCN3 FGD5 FGL2 FGR FHOD3 FLI1 FLT1 FLT4 FMO2 FMOD FOXO1 FRMD8 FSTL1 FXYD6 FYN FZD4 GABARAPL1 GADD45G GALNT18 GAS7 GATA2 GDF10 GIMAP4 GIMAP7 GJA4 GMFG GNA13 GNG11 GNL1 GPC3 GPIHBP1 GPR4 GPX3 GRK5 HBA2 HBB HCLS1 HECW2 HGF HIF3A HIPK1 HIPK2 HIPK3 HOXB5 HPGD HSPA1A HSPA1B HSPA6 HSPB6 ICAM2 ID2 IFT172 IGFBP5 IGFBP7 IGSF10 IL18R1 IL33R IL3RA IL6 IL7R INMT IQSEC1 ITGA1 ITGA5 ITGA8 ITGAX ITM2A ITPKB IVNS1ABP JAK3 JAM2 JAM3 JCAD JCHAIN JMJD1C KCNMB4 KDR KLF2 KLHL5 LAMA4 LAMB1 LAPTM5 LCP1 LCP2 LDB2 LDLRAD1 LHFPL6 LILRB3 LIMA1 LIMCH1 LIMS2 LITAF LMO2 LPL LRP1 LRRC32 LRRC46 LSP1 LTBP2 LUZP1 LYVE1 LYZ MACF1 MAF MAMDC2 MAP3K11 MAP3K8 MAPK15 MARCKS MARCKSL1 MCAM MEF2A MFAP4 MGP MME MMP9 MMRN2 MS4A8 MTURN MUC15 MYCT1 MYH10 MYH11 MYLK MYO15B MYZAP NAP1L1 NDRG1 NES NETO2 NID1 NKD1 NOSTRIN NOTCH1 NOTCH4 NPDC1 NR2F1 NTNG2 OR4F17 PADI4 PALLD PALM2AKAP2 PAPSS2 PCDH1 PCDH12 PCDH17 PDE4B PDE4DIP PDE5A PDGFRA PDGFRB PDLIM1 PDLIM3 PEA15 PEAK1 PEAR1 PECAM1 PGRMC1 PGS1 PIEZO2 PIK3C2B PIM1 PIM2 PITPNC1 PKIG PLAC8 PLCE1 PLEKHH2 PLEKHO2 PLPP3 PLXND1 PODXL PPFIBP1 PPM1F PPP2R5A PREX1 PRKCH PRKG1 PTGDS PTPN12 PTPRB PTPRC PTPRG PXDN RALA RALGAPA2 RALGDS RAMP2 RAPGEF4 RAPGEF5 RARA RARRES2 RASA3 RASIP1 RASSF1 RASSF2 RASSF5 RBM17 RCSD1 RESF1 RGCC RGS16 RGS2 RGS5 RHOJ RIN2 RND1 RNF122 ROBO4 ROPN1L RSPH1 RTKN2 S100A12 S100A3 S100A4 S100A8 S1PR1 SARAF SASH1 SAV1 SCGB1A1 SCN7A SCNN1B SCNN1G SDCBP SEC14L1 SEMA3F SEMA6A SEMA6B SERPINB9 SH2D3C SH3BP2 SH3BP5 SH3D19 SHANK3 SHROOM4 SKAP2 SLC26A2 SLC2A14 SLC35A2 SLC5A9 SLC6A1 SLCO2A1 SLFN11 SLIT2 SLIT3 SNN SNRK SNX1 SOCS2 SORL1 SOX17 SOX7 SP3 SPARC SPARCL1 SPATA18 SPEF2 SPI1 SPMIP6 SPON1 SPTBN1 SRGAP1 SRGN SRSF3 SSBP3 ST6GALNAC3 STAB1 STC1 STK4 STXBP6 SVEP1 SYNE2 SYNGAP1 SYNGR1 SYNM SYNPO TBC1D1 TBX2 TBX3 TBX4 TBXAS1 TCAP TCF21 TCF4 TEAD2 TEKT1 TEKT2 TGFB1 TGFBR3 TGOLN2 THBS1 TIE1 TIMP3 TIPE1 TLN1 TMEM123 TMEM47 TMOD1 TMT1A TNFRSF1B TNS1 TNS3 TPPP TPPP3 TPSAB1 TRPC6 TSHZ3 TSPAN19 TSPAN7 TSPAN9 TXNIP UBB UBE2Q2 UGCG VCAN VGLL3 VIM VSIR VWF WIPF1 WWTR1 ZBBX ZBTB20 ZEB1 ZEB2 ZMYND10 ZNF217 ZNF703
Column: media-7.xlsx-WTA_PanCK_Alveolar_down-Unnamed_0

Genes (252): ABHD17A ACHE ADPGK AKAP17A AKR1C3 ANGPTL4 ANTKMT APBA2 APOBEC3C APOBEC3F APOL1 APOL2 ATOX1 ATP13A1 ATP5PD ATP5PF B3GAT3 BAHCC1 BAX BBLN BOLA2B BST2 BTN3A1 C1GALT1C1 C1R C2 C4B C5orf15 CARM1 CBR1 CCL19 CCL5 CCL8 CCN4 CCND1 CD248 CERCAM CFB CHPF CIMAP1B CLMP CMPK2 CNIH4 CNP COL15A1 COL1A1 COL1A2 COL27A1 COL3A1 COL5A1 COL5A2 COL7A1 COMP CORO1A CPSF3 CPT2 CRAT CTSC CTSH CTSL CXCL11 CXCL12 CYP1B1 DCAF15 DDB2 DDX60L DEAF1 DNAJC15 DNTTIP1 DRAP1 DYNLT1 EGFL6 EIF2AK2 EMILIN1 EPN1 EPSTI1 ERCC8 FAHD2B FAM20C FBLIM1 FHL2 FKBP10 GAL3ST2 GALK1 GBP2 GBP4 GBP5 GLMP GPC1 GRK6 GSTM4 GZMA GZMB H1-5 H2AC11 H2AC13 H2AC14 H2AC17 H2BC11 H2BC14 H2BC17 H2BC18 H2BC6 H2BC9 H3C10 H3C15 H3C2 H3C3 H3C7 H3C8 H4C15 H4C2 HCST HLA-F HSD17B1 ID1 IDH2 IDO1 IFI16 IFI27 IFI27L2 IFI35 IFI44 IFI44L IFI6 IFIH1 IFIT3 IFITM1 IGF1 IL18BP IL1R2 IL4I1 IP6K2 IRF4 IRF7 IRF9 ISG15 ITPA KCNJ9 LAIR1 LAMTOR2 LAP3 LGALS3BP LGALS9C LILRB4 LUM LY6E LYPLA2 MAFA MAFB MBD3 MCRIP2 METRNL MFSD12 MGST1 MIA MIF MLYCD MMP2 MX1 MXRA8 NACC1 NAGLU NCLN NDUFB6 NDUFS5 NIPSNAP1 NLRC5 NMI NNMT OAS1 OAS2 OAS3 OLFML2B P2RY6 PAPLN PARP12 PARP14 PARP9 PCED1A PCOLCE PDLIM7 PDPN PGAM2 PI15 PML PRRX1 PSMA3 PSMA4 PSMB10 PSMB8 PSMB9 PSME2 PTAFR PTX3 RAB3IL1 RAC2 RARRES1 RBCK1 RCAN1 REEP4 RIGI RNF213 RPS27L RRM2 RSAD2 SAA2 SCAF1 SCN1B SCO2 SECTM1 SERPINE2 SERPINF1 SH3PXD2B SHFL SIGLEC1 SLAMF7 SLAMF8 SLC15A3 SLC17A9 SLC4A1 SLX9 SNED1 SNX6 SOD3 SP110 SPATA2L SPON2 SPTSSA STAT1 STAT2 STEAP1 STRA6 TAP1 TAP2 TAPBP TBCA TIMP1 TLR2 TMEM63A TNFAIP6 TRAFD1 TRIM22 TRIM56 TSKU TWIST1 TYMP UBE2L3 UBE2L6 UBE2S VDR XAF1
Column: media-7.xlsx-WTA_Syto13_Alveolar_up-Unnamed_0

Genes (217): AASS ABCC9 ACKR1 ADAMTS1 ADAMTS8 ADAMTSL3 ADARB1 ADGRD1 ADIRF AGFG2 AGTPBP1 ALDH1A1 AMY1A ANGPT1 ANKS1A ANO1 AOC3 AQP4 ARB2A ARHGAP29 ARHGAP9 ARHGEF12 ARHGEF15 ARHGEF6 ARMCX3 ATG16L2 ATP8B1 BCL2A1 BCL6B BMPER BTBD9 BTG2 BZW1 C12orf57 C1orf115 C1orf198 C4BPA CA3 CACNA1D CCDC68 CCL11 CCL14 CCL23 CCN5 CD302 CD52 CD83 CES1 CHD7 CHPT1 CLEC1A CNTNAP3 COL6A6 CPA3 CPEB1 CREB3L2 CRIM1 CYP3A5 CYP4B1 CYYR1 DIPK2B DIS3 DKK3 DLC1 DLL4 DNAJB4 DNASE1L3 DOC2B DOCK4 DONSON DST DSTN EDIL3 EEF2K EHD4 EIF4EBP2 EPAS1 EZR F11R FABP4 FBLN5 FCN3 FGD5 FGFR4 FHL5 FHOD1 GAB1 GADD45A GADD45G GDF10 GNL1 GOLIM4 GPIHBP1 GPM6B GPR146 H2AZ2 HDAC1 HIP1 HIPK3 HIVEP1 HSPA2 HSPB6 IER5 IGSF10 INMT INPP4B IPO5 ITGA1 ITGA10 ITGA6 ITM2A JAML JMJD1C KAZN KDR KIF5B KMT2E LIMCH1 LPL LTBP4 LY9 LYVE1 MACF1 MAMDC2 MAMLD1 MAP3K11 MCEMP1 MCTP1 MCTP2 MEIS2 MFHAS1 MMRN1 MMRN2 MYCT1 MYH10 MYH11 MYLIP NDRG2 NIBAN1 NKD1 NPR1 NSMCE1 OSBPL10 PALLD PAPSS2 PBX1 PCDH12 PDE5A PEAR1 PEBP1 PGM2 PIK3R1 PKP4 PLEKHO2 PPL PPM1F PRDX6 PRELP PREX2 PTGS2 RALGDS RAPH1 RASSF2 RASSF3 RGCC RGS2 RGS5 RHOJ RND1 ROBO4 ROCK1 RPL22 RRAD S100A12 SCN7A SELL SEMA6A SEMA6B SEMA7A SH3D19 SIGLEC6 SLIT2 SLIT3 SOCS2 SORL1 SPRED2 SRA1 SRPX STC1 STON1 SUN1 SVEP1 SVIL SYNM TAOK2 TCAIM TGFBR3 TIPE1 TJP1 TLE5 TMOD1 TNFRSF10C TNXB TOMM7 TPSAB1 TRIB1 TRIM17 TRPC6 TSPAN15 TSPAN7 USP53 VAMP3 VEGFD VWA5A WIF1 ZBTB11 ZXDB
Column: media-7.xlsx-WTA_Syto13_Alveolar_down-Unnamed_0

Genes (25): ABO CCR1 CCR2 CCR3 CCR5 CCR9 CCRL2 CEP97 CXCR6 DPP9 FOXP4 FYCO1 IFNAR1 IFNAR2 IL10RB LZTFL1 NFKBIZ NXPE3 OAS1 OAS3 RPL24 SLC4A7 SLC6A20 TYK2 ZBTB11
Column: media-13.xlsx-GWAS_curated_genes-HGNC; media-13.xlsx-GWAS_curated_genes-Ensembl

Genes (64): C2CD5 CCL4 CCNE2 CCR1 CCR2 CCR3 CCR5 CCR9 CCRL2 CDCP1 CEP97 CFAP418 CRHR1 CSNK2A1 CUL9 CXCR6 DNAJC28 DPP9 EXOSC7 FAM181A FGF21 FSBP FYCO1 GEM GML ICAM3 IFNAR1 IFNAR2 IFNGR2 IL10RB INTS8 IQGAP3 KLHL6 KRTCAP2 LARS2 LIMD1 LTF LZTFL1 MEF2D MIS18A MMP19 MSTO1 NAPSA NDUFAF6 OAS1 OAS3 OR4C15 PAXBP1 PSIP1 PXDNL RABL2B SACM1L SLC4A11 SLC4A7 SLC6A20 SPPL2C SYNJ1 TIGAR TMEM158 TMEM50B TRIM17 XCR1 ZBTB11 ZDHHC3
Column: media-13.xlsx-MAGMA_genes-HGNC; media-13.xlsx-MAGMA_genes-Ensembl

Genes (1440): AAK1 ABCC4 ABCC8 ABCG1 ABHD17C ABHD3 ABHD6 ABI2 ABL2 ACBD6 ACER3 ACSL5 ACVR1B ACVR2B ADAMTS3 ADAMTS6 ADAMTS7 ADAMTSL2 ADARB1 ADCY4 ADCY9 ADD1 ADD3 ADGRF5 ADGRG1 ADGRL1 ADGRL2 ADIPOR2 AFAP1L1 AFDN AFF1 AFF2 AFF3 AFMID AGAP1 AGBL3 AGFG2 AGO4 AHR AK4 AKAP12 AKAP13 AKR1E2 AKT3 ALOX12 AMMECR1 AMOTL1 ANAPC10 ANGEL1 ANGPTL8 ANKHD1-EIF4EBP3 ANKRD11 ANKRD17 ANKRD44 ANKRD50 ANKS1A ANO10 ANO2 ANO6 ANTXR1 ANTXR2 ANXA10 AP3B1 AP3S1 AP4S1 APOL3 APPBP2 APPL2 AQP11 ARAP3 ARB2A ARFGEF3 ARGLU1 ARHGAP12 ARHGAP18 ARHGAP25 ARHGAP28 ARHGAP29 ARHGAP31 ARHGAP32 ARHGAP5 ARHGAP6 ARHGEF11 ARHGEF12 ARHGEF15 ARHGEF3 ARHGEF37 ARHGEF6 ARID1A ARID1B ARID2 ARID4B ARL6 ARMH4 ARNT2 ARRB1 ARRDC3 ASAP1 ASAP2 ASB9 ASCC1 ASCC3 ASH1L ASRGL1 ASXL1 ATAD2B ATF2 ATF7IP ATF7IP2 ATG16L2 ATG7 ATL2 ATP11A ATP7B ATP8B1 ATXN10 AUTS2 AVIL AVL9 AWAT1 B3GLCT B3GNT5 B4GALT5 BAALC BABAM2 BACH1 BACH2 BAG3 BAIAP2 BAIAP2L1 BAIAP2L2 BANP BAZ2B BCAR3 BCL2L14 BEND7 BET1 BICD1 BICRAL BIRC6 BLTP3A BMAL2 BMP6 BMPER BMPR2 BMS1 BRAF BRD1 BRD10 BRINP1 BTBD9 BTNL3 BTNL8 BTNL9 BTRC C11orf42 C17orf67 C18orf54 C18orf63 C1orf21 C1orf54 C21orf91 C22orf23 C5orf58 C9orf153 CA1 CA3 CACHD1 CADM1 CADPS2 CALCB CALCRL CARD10 CARHSP1 CASP10 CASZ1 CBFA2T2 CBFB CBL CBLB CBY3 CC2D2B CCDC148 CCDC149 CCDC186 CCDC200 CCDC39 CCDC68 CCDC85A CCDC85C CCDC97 CCL24 CCM2L CCND3 CCNH CCNY CCSER2 CD109 CD274 CD2AP CD300LG CD34 CD36 CD58 CD93 CDC14A CDC25B CDC27 CDC42BPB CDC42EP3 CDH10 CDH12 CDH8 CDK11A CDK13 CDK14 CDK17 CDK6 CDK8 CDR2 CDYL CEACAM1 CEACAM19 CECR2 CEMIP CEMIP2 CEP112 CEP83 CERS4 CFAP161 CFAP70 CFLAR CGAS CHD7 CHN1 CHODL CHST15 CHST3 CHSY1 CHSY3 CLASP1 CLCN4 CLEC16A CLEC1A CLEC20A CLEC4M CLEC9A CLIC2 CLIC5 CLOCK CMIP CMTM8 CNOT2 CNOT4 CNTLN CNTNAP1 CNTNAP3B COBLL1 COL4A1 COL4A2 COLGALT1 COMMD10 COP1 CORO2B CORO6 CPD CPNE2 CPNE8 CPQ CR1L CRACDL CRACR2A CRADD CREBBP CRIM1 CRLF3 CRMP1 CRYBG3 CSGALNACT1 CTAGE6 CTBP2 CTDSPL2 CTIF CTNNA1 CTNNAL1 CTNNB1 CTTNBP2NL CUEDC1 CUL1 CUL3 CYGB CYSLTR1 CYYR1 DAB2IP DACH1 DARS1 DCAF5 DCBLD1 DCLK2 DCUN1D2 DDX5 DENND2C DENND3 DENND5B DERA DGKE DGKH DHRSX DIAPH2 DIDO1 DISC1 DISP1 DLC1 DLEU7 DLG2 DLL4 DMTF1 DNAH17 DNAJB1 DNAJC6 DNM2 DNM3 DNMBP DOCK1 DOCK4 DOCK6 DOCK7 DOCK9 DPH6 DPRX DPY19L1 DPYD DPYSL3 DTL DUSP6 DYM DYNC1I1 DYNC2I1 DYNLT5 DYRK1A DYSF E2F7 EBF2 EBF4 EBI3 ECE1 EDN1 EEPD1 EFCAB11 EFCAB13 EFNB2 EGFL7 EGFR EHD4 EHMT1 EIF2AK2 ELF2 ELP4 EMID1 EML1 EML6 EMP2 ENAH ENG ENPP1 ENTPD1 EOGT EPAS1 EPB41 EPB41L4A EPB41L5 EPC2 EPHA4 EPHA7 EPN2 EPS15 EPSTI1 ERBIN ERC1 ERG ERICH4 ERN1 ERO1B ESM1 ESR2 ESYT2 ESYT3 ETS1 ETV6 EVI5 EXD3 EXOC3L1 EXOC3L2 EXOC4 EXOC5 EXOC6 EXOC6B EXT1 EYA3 F8 FAF1 FAM120B FAM13C FAM156A FAM168A FAM171A1 FAM184B FAM186A FAM209B FAM219A FAM222A FAM222B FAM228B FAM89A FANCC FAR2 FARP1 FAT1 FAT4 FBH1 FBXL17 FBXL20 FBXL7 FBXO11 FBXW11 FBXW4 FBXW7 FCHSD2 FCN3 FDPS FER FERRY3 FEZ2 FGD1 FGD4 FGD5 FGD6 FGF12 FHL1 FHOD1 FIGNL2 FKBP5 FKRP FLACC1 FLI1 FLOT1 FLT1 FMNL3 FNBP1L FNDC3B FOCAD FOXK1 FOXK2 FOXN3 FOXP1 FRMD4A FRRS1 FRYL FSD2 FSTL3 FTO FYN FZD6 G6PC2 GABRP GABRR2 GALK2 GALNT18 GALNT8 GAN GARNL3 GAS6 GATA3 GATA6 GATAD2A GATAD2B GBF1 GDAP2 GIGYF2 GIMAP8 GIPC2 GJC1 GKAP1 GLCE GLI3 GLRX GMPS GNA13 GNA14 GNA15 GNAI1 GNAQ GNB4 GNE GNG12 GNG7 GOLGA8M GPATCH8 GPD1L GPHN GPIHBP1 GPR137C GPR143 GPR161 GPR17 GPR75-ASB3 GPRASP3 GRAMD1A GRAPL GRB10 GREB1L GRHL1 GRIK1 GRK5 GSE1 GSK3B GTF2IRD1 H2AC6 H2BC5 HACE1 HBQ1 HDAC4 HDAC7 HDAC8 HDGFL3 HECTD2 HECW2 HEG1 HERC2 HERC4 HES1 HEYL HIBCH HIF3A HIP1 HIPK2 HIVEP1 HIVEP3 HLCS HMBOX1 HMCN1 HMCN2 HMGXB3 HNRNPR HOXA3 HOXB3 HPCAL1 HPS3 HRH1 HSD17B13 HSP90AA1 HSPA1A HSPA1B HSPB8 HSPH1 HTR3C ICA1 IFI16 IFI44 IFT140 IGF1R IGF2BP2 IL12A IL15 IL16 IL18R1 IL1RAP IL20RA IL21R IL3RA IL4R IL7R IMMP1L INKA2 INMT INPP5A INPP5D INPP5F INSL6 INSYN2A INTS6 INTS9 INTU INVS IPPK IRF2 ISM1 ITGA1 ITGA10 ITGA2 ITGA6 ITGAV ITPKB ITPKC ITPR3 ITPRID2 ITSN2 IVNS1ABP IZUMO1 JADE1 JADE2 JADE3 JAK3 JAM2 JAM3 JCAD JMJD1C KANK3 KAT6A KATNAL2 KAZN KBTBD2 KCNC4 KCNJ6 KCNK6 KCNMB4 KCNQ1 KCTD15 KCTD3 KDM2A KDM4B KDM4C KDM6A KDM7A KHDRBS2 KIAA1217 KIAA1549 KIAA1614 KIAA1671 KIF13A KIF1B KIF25 KIT KL KLHL2 KLHL23 KLHL5 KLHL8 KMT2D KPNA3 KRABD4 KSR1 LAMA4 LAMA5 LAMB4 LARGE1 LBX2 LCOR LDB2 LDLRAD4 LEPR LHFPL2 LHFPL6 LHX4 LHX6 LIFR LIMK2 LIMS2 LIPG LMCD1 LMNB1 LMTK2 LONP2 LONRF1 LONRF3 LPAR6 LPP LRCH1 LRIG1 LRMDA LRP4 LRP6 LRRC32 LRRC36 LRRC4C LRRC69 LRRC74A LRRC8B LRRFIP2 LRRN3 LSG1 LSS LTBP1 LTK LUZP1 LVRN LXN MACF1 MADD MAGI1 MAML2 MAML3 MAN1C1 MAOA MAP2 MAP2K4 MAP3K20 MAP3K3 MAP3K6 MAP4K3 MAP4K5 MAPK8 MARCHF3 MARCHF8 MARK3 MARK4 MAST4 MATCAP1 MAVS MBD5 MBOAT2 MCC MCF2L MCF2L2 MCM9 MCTP1 MECOM MED13L MEF2A MEF2C MEIS1 MEIS2 METTL16 METTL21A MFAP3 MFSD11 MFSD6 MGAT3 MGAT4A MGAT5B MID2 MIDEAS MINK1 MLEC MLH3 MLLT3 MLLT6 MMP24 MN1 MOV10 MPDZ MPPED2 MRAS MRRF MRTFB MSANTD2 MSRB3 MTARC2 MTCL2 MTCP1 MTFR1 MTM1 MTMR3 MVB12B MXI1 MXRA7 MYL4 MYO10 MYO15B MYO1B MYO7B N4BP2L1 N4BP3 NAA16 NAB1 NACC2 NADK2 NADSYN1 NAP1L1 NAPG NARS2 NAV1 NAV3 NBDY NBPF15 NBPF9 NCK1 NCKAP5 NCOA1 NCOA2 NDEL1 NDFIP2 NDNF NDST1 NDUFAF6 NDUFAF7 NECAB1 NECTIN3 NEDD4 NEDD4L NEDD9 NEK3 NEO1 NEURL1B NF1 NFATC3 NFIB NIBAN2 NIN NIPAL2 NIPBL NLGN4X NME9 NOD1 NOL3 NOSTRIN NOTCH1 NOTCH4 NOVA2 NPHP4 NPLOC4 NPR3 NPTN NR2C1 NR3C2 NR5A2 NRF1 NRG3 NRP1 NRXN3 NSRP1 NTNG1 NTRK2 NUAK2 NUBPL NUCB2 NUDCD1 NUF2 NUMB NUP210L NUP88 NUS1 NXF3 NXN OAS3 OSBPL10 OSBPL6 OSMR OVCH1 PABIR3 PACC1 PAK4 PALMD PAM PAN3 PAPSS2 PARD3 PARVB PAWR PAX8 PCDH15 PCDH17 PCDH9 PCED1B PCGF3 PCNX1 PCSK6 PCTP PDE3B PDE4B PDE6A PDE9A PDIA5 PDK3 PDK4 PDS5B PDSS1 PDZD2 PECAM1 PGAP1 PGS1 PHACTR1 PHF14 PHF2 PHF21A PHLPP1 PIBF1 PIGX PIK3C2A PIK3R1 PIP4K2A PIP5K1B PITPNB PITPNC1 PITPNM2 PKIG PKN2 PKN3 PKNOX1 PKP1 PKP4 PLEKHA2 PLEKHG1 PLEKHG2 PLEKHG5 PLEKHH3 PLGRKT PLLP PLOD2 PLSCR1 PLSCR2 PLSCR4 POC1B POLA1 PON2 PON3 POPDC1 POSTN POU2F1 PPA2 PPARGC1B PPFIBP1 PPM1D PPM1F PPP1R12A PPP1R13B PPP1R15A PPP1R16B PPP2R1B PPP2R2A PPP2R2D PPP2R5A PPP3CB PPP3CC PPP4R4 PPP6R2 PPP6R3 PRB1 PRB2 PRCD PRDM11 PRDM5 PRELID2 PRELID3A PREX1 PREX2 PRICKLE1 PRICKLE2 PRKAR1B PRKCE PRKCH PRKD1 PRKD2 PRKN PRKRIP1 PRKX PRLR PRPF40B PRPSAP1 PRSS48 PRTG PSMA1 PTGR1 PTK2 PTPN12 PTPRB PTPRD PTPRG PTPRK PTPRM PWWP2A PXDNL QKI QRICH2 QTMAN RAB30 RAI1 RAI14 RAI2 RALA RALGAPA2 RALGPS1 RAMP3 RANBP17 RAPGEF1 RAPGEF2 RAPGEF4 RAPGEF5 RASAL2 RASGRP2 RASGRP3 RASIP1 RASSF2 RASSF3 RASSF8 RAVER2 RB1 RBBP6 RBFOX2 RBM26 RBM45 RBM6 RBMS1 RBMS2 RBMX RBPMS RBPMS2 RCBTB1 RCL1 RDX REC114 RECK RERE RESF1 REV3L RFLNB RFTN1 RFX3 RFXAP RGCC RGS12 RGS3 RGS5 RHBDF2 RHD RIGI RIMS1 RIN2 RIN3 RIPOR3 RNF115 RNF144A RNF144B RNF169 RNF19A RNF216 ROCK2 RPGR RPIA RPTOR RRAGB RSBN1L RSF1 RSRP1 RTN4 RUNX1T1 RUSC2 RXFP1 RXRG RYK SAMD14 SASH1 SBF2 SBNO2 SCAF8 SCAMP1 SCGB2B2 SCMH1 SCN8A SCYL3 SDCBP2 SDCCAG8 SEC14L1 SEC31B SEMA3G SEMA5B SEMA6A SENP7 SERHL2 SERPINA10 SERPINB6 SERPINB9 SERPINE1 SETBP1 SETD2 SETD5 SETX SGK3 SH2B2 SH2D3C SH3BP4 SH3BP5 SH3D19 SH3PXD2A SH3RF1 SH3TC2 SH3YL1 SHANK3 SHE SHLD1 SHOC1 SHPRH SHROOM2 SHROOM4 SIDT1 SIK2 SIMC1 SKAP2 SLC13A4 SLC16A14 SLC16A2 SLC1A1 SLC22A10 SLC22A24 SLC22A25 SLC22A6 SLC25A29 SLC25A32 SLC25A37 SLC25A53 SLC26A2 SLC2A13 SLC2A9 SLC30A7 SLC35G1 SLC35G2 SLC44A1 SLC48A1 SLC5A4 SLC60A1 SLC6A4 SLC6A6 SLC7A6OS SLCO2A1 SLCO3A1 SLCO4A1 SLFN5 SLMAP SMAD1 SMAD6 SMAD7 SMAD9 SMAP1 SMARCA2 SMARCC2 SMG6 SMIM9 SMURF1 SMURF2 SMYD3 SNAP23 SNRK SOBP SORBS1 SOS2 SOX13 SOX7 SP100 SP110 SP140L SP6 SPAAR SPACA6 SPATA1 SPATS2 SPC25 SPEF2 SPIN3 SPINDOC SPIRE1 SPNS2 SPNS3 SPOP SPRED3 SPTBN1 SRBD1 SRGAP2 SRGAP2B SRGAP2C SRPK2 SRSF12 SRSF4 SS18L1 SSH1 SSH2 ST3GAL2 ST6GALNAC2 ST6GALNAC3 ST7L ST8SIA6 STAG1 STAG2 STARD13 STAT5B STAU2 STC2 STEAP1B STK10 STK3 STK4 STN1 STPG2 STRN STT3B STX12 STX17 STX3 STX8 STXBP1 STXBP5 STXBP6 SULT1A2 SUN1 SUSD6 SVIL SYBU SYCP2 SYCP2L SYN2 SYN3 SYNE1 SYNE2 SYNGR1 SYT17 SYTL4 TAB2 TACC2 TAF1 TAF11 TAF2 TAF4 TAFA5 TAL1 TANGO6 TANK TAX1BP1 TBC1D22A TBC1D30 TBC1D5 TBC1D8 TBC1D9 TBCK TBK1 TBXA2R TCAF1 TCAF2 TCAIM TCF12 TCF20 TCF25 TCF4 TCF7L1 TCF7L2 TCHP TCIM TCP11L2 TDRD10 TDRD7 TEAD3 TEAD4 TECPR1 TEK TEX14 TEX2 TFDP2 TFPI TGFBR2 TGM2 THSD1 TIAM1 TIAM2 TIE1 TIMM23B TIMP3 TJP1 TLDC2 TLE2 TLE4 TMC5 TMCC3 TMEM100 TMEM108 TMEM117 TMEM125 TMEM131L TMEM132A TMEM135 TMEM150C TMEM164 TMEM165 TMEM184B TMEM213 TMEM243 TMEM255B TMEM38A TMEM44 TMEM65 TMEM68 TMEM87B TMLHE TMPRSS12 TMTC1 TNFRSF10D TNK2 TNRC6B TNS1 TOM1L2 TOX2 TP53I11 TPM1 TPP2 TPST2 TPTEP2-CSNK1E TRA2A TRAF2 TRAF3IP2 TRAK1 TRANK1 TRHR TRIM13 TRIM25 TRIM44 TRIM5 TRIM56 TRIO TRIP12 TRMT9B TRPM3 TSACC TSBP1 TSHZ2 TSLIG1 TSPAN11 TSPAN14 TSPAN18 TSPAN9 TTC17 TTC19 TTC21B TTC28 TTC7B TTL TUBA8 TUBB8 TUT4 TYRO3 UACA UBA5 UBE2E1 UBE2J1 UBE2O UBR3 UBR5 UIMC1 UNC13B UNC5B UPB1 USP25 USP31 USP34 USP47 UTRN VANGL2 VASH1 VEGFC VEZT VGLL4 VIP VIPR1 VPS13A VPS13B VPS13D VPS37B VPS53 VPS54 VRK2 VSIG2 VTI1A VWF WAC WASHC2A WASL WBP2NL WIPI1 WNT2B WNT5B WWC2 WWP1 WWTR1 XAF1 XPO1 XPR1 XRRA1 XXYLT1 YAF2 YES1 YLPM1 YTHDC1 ZBTB16 ZBTB20 ZBTB26 ZBTB8A ZC2HC1C ZC3H12C ZC3H7B ZC3HAV1 ZCCHC2 ZEB1 ZEB2 ZFAND3 ZFAND4 ZFP14 ZFP3 ZFX ZFYVE9 ZMIZ1 ZMIZ2 ZMYM4 ZMYND11 ZNF106 ZNF148 ZNF160 ZNF20 ZNF280D ZNF343 ZNF346 ZNF347 ZNF366 ZNF407 ZNF423 ZNF429 ZNF436 ZNF438 ZNF462 ZNF491 ZNF510 ZNF559-ZNF177 ZNF586 ZNF596 ZNF608 ZNF611 ZNF638 ZNF652 ZNF654 ZNF697 ZNF704 ZNF718 ZNF75D ZNF761 ZNF765 ZNF782 ZNF790 ZNF813 ZNF83 ZNF91 ZNRF1 ZNRF3 ZRANB3 ZSWIM6 ZXDC
Column: media-21.xlsx-up_1-feature

Paper: PMC7924267 (part 1 of 11)
